Paper: PMC10313782
Gene lists read by software from the paper's tables and supplementary files (Rummagene). Names were converted to human gene symbols, whatever the organism studied; row order is not kept.

Column: 41467_2023_39633_MOESM1_ESM.pdf-5-C8
Caption: Conversion of the enantioenriched product 3d to diverse chiral building blocks (for details, see **Supplementary information**)  Supplementary information
Genes (12): C2, C3, C5, C6, C9, CKLF, MIEN1, POLR3E, POLR3F, POLR3G, POLR3H, SSNA1

Column: 41467_2023_39633_MOESM1_ESM.pdf-6-C16
Caption: Conversion of the enantioenriched product 3d to diverse chiral building blocks (for details, see **Supplementary information**)  Supplementary information
Genes (7): C3, C5, C7, C9, NUCLEOLIN, SSNA1, TBL1XR1

Column: 41467_2023_39633_MOESM1_ESM.pdf-12-C22_75_0_13
Caption: Conversion of the enantioenriched product 3d to diverse chiral building blocks (for details, see **Supplementary information**)  Supplementary information
Genes (15): BBS9, C2, C3, C5, C6, C7, CD82, CKLF, NR4A1, PLAC8, POLR3F, POLR3G, RPS26, SUPT20H, TBL1XR1

Column: 41467_2023_39633_MOESM1_ESM.pdf-14-C13
Caption: Conversion of the enantioenriched product 3d to diverse chiral building blocks (for details, see **Supplementary information**)  Supplementary information
Genes (11): BBS9, C2, C5, C6, C7, CD82, CKLF, MIEN1, PLAC8, POLR3H, TBL1XR1

Column: 41467_2023_39633_MOESM1_ESM.pdf-15-C12
Caption: Conversion of the enantioenriched product 3d to diverse chiral building blocks (for details, see **Supplementary information**)  Supplementary information
Genes (9): BBS9, C5, C6, C7, NR4A1, POLR3F, RPS26, SUPT20H, TBL1XR1

Column: 41467_2023_39633_MOESM1_ESM.pdf-15-N10
Caption: Conversion of the enantioenriched product 3d to diverse chiral building blocks (for details, see **Supplementary information**)  Supplementary information
Genes (6): BBS9, C6, C7, NR4A1, RPS26, SUPT20H

Column: 41467_2023_39633_MOESM1_ESM.pdf-15-C14
Caption: Conversion of the enantioenriched product 3d to diverse chiral building blocks (for details, see **Supplementary information**)  Supplementary information
Genes (9): BBS9, C3, C6, C7, NR4A1, PLAC8, POLR3F, POLR3G, TBL1XR1
